Gene lists read by software from the paper's tables and supplementary files (Rummagene). Names were converted to human gene symbols, whatever the organism studied; row order is not kept.

Genes (5): CDKN2A, GAPDH, IFI27, TP53, WRAP53
Column: 13287_2025_Article_4406.nxml-Table_1-Gene_name

Paper: PMC12123861
